Gene lists read by software from the paper's tables and supplementary files (Rummagene). Names were converted to human gene symbols, whatever the organism studied; row order is not kept.

Genes (16): ADA, AXIN1, CCL13, CCL8, CD244, CD40, CXCL1, CXCL11, CXCL5, CXCL6, IL7, S100A12, SIRT2, STAMBP, SULT1A1, TNFSF14
Column: jpr-10-515.nxml--Name
Caption: significance for group separation, and these 21 substances were therefore scrutinized using traditional statistics (**Table 2**)  Plasma inflammation-related proteins highly discriminating FM patients from blood donor controls, in descending order of importance according to VIPSTAMBPSIRT2CD40AXIN1IL-7CXCL5CXCL6CXCL14E-BP1CD244CXCL11ST1A1MCP-4TNFSF14LAP TGF-beta-1ADAMMP-1MCP-2CASP-8IL-8EN-RAGE

Paper: PMC5344444
